Paper: PMC11928708
Source: Rummagene, which extracts columns of genes from supplementary tables. Genes are given as human symbols even where the study used another organism, and not in the table's order.

Column: 12672_2025_2135_MOESM1_ESM.xlsx-Table_S1-Unnamed_0
Genes (5): FDCSP, GAPDH, IFIT1, KLK5, KRT19
